Paper: PMC12685885 (part 8 of 13)
Source: Rummagene, which extracts columns of genes from supplementary tables. Genes are given as human symbols even where the study used another organism, and not in the table's order.

Column: Table1.xlsx-Table_S9-Du_PanCancer_Vascular_TPC
Genes (1219): A4GALT, ABCA1, ABHD16A, ABI1, ABL2, ABRACL, ACBD3, ACOT9, ACP5, ACSL4, ACTR1B, ADA, ADAM12, ADAM19, ADAM9, ADAMTS12, ADAMTS2, ADCY4, ADGRE2, ADIPOR1, ADM, ADORA2A, ADPGK, ADPRS, ADRM1, ADSS2, AEBP1, AGPAT2, AGPAT4, AGPS, AGTRAP, AHR, AHSA1, AIFM2, AKR1A1, ALDH16A1, ALDH18A1, ALDOA, ALG1, ALG2, ALG3, ALG9, ANGPTL2, ANGPTL4, ANKH, ANKLE2, ANKRD28, ANKRD37, ANXA2, ANXA5, AP1S2, AP2S1, AP5Z1, APBA3, APH1A, AREG, ARF4, ARF5, ARFGAP1, ARFGAP3, ARHGAP21, ARHGDIA, ARHGEF2, ARL2BP, ARL4A, ARMC9, ARPC1B, ARPC3, ARRDC2, ARRDC3, ARSJ, ASAP1, ATF5, ATG2B, ATG4D, ATG7, ATOSB, ATP13A3, ATP1A1, ATP2B1, ATP6V0B, ATP6V0C, ATP6V0E1, ATP6V1B2, ATP6V1C1, ATXN2L, AUH, AUP1, AZIN1, BACC1, BACH1, BAG3, BAMBI, BASP1, BAZ1A, BBC3, BCKDHA, BCL2L11, BCL3, BET1L, BID, BIRC3, BLOC1S2, BLTP3B, BMERB1, BMP8B, BNIP3, BNIP3L, BOD1, BOLA2-SMG1P6, BRPF3, BSCL2, BTAF1, BTG3, BYSL, BZW1, C11orf24, C11orf96, C11orf98, C17orf58, C1R, C1RL, C1S, C1orf122, C1orf52, C3orf80, C8orf76, CAB39, CACYBP, CALR, CALU, CAND1, CAPN2, CARD16, CARS1, CASP4, CBLB, CBLL1, CCDC112, CCDC71L, CCDC74A, CCDC90B, CCL3, CCN2, CCNC, CCT2, CD109, CD276, CD40, CD44, CD68, CD82, CDC42EP2, CDC42EP5, CDH11, CDH13, CDIPT, CDKN1A, CEBPB, CEBPG, CEMIP2, CEP15, CEP170, CEP43, CEP95, CERCAM, CFAP300, CFB, CFLAR, CGAS, CHIC2, CHMP7, CHN1, CHORDC1, CHST11, CHST15, CHSY1, CHUK, CIAO2A, CIAPIN1, CIBAR1, CISD2, CKAP4, CKS2, CLCF1, CLCN3, CLEC2B, CLIC1, CLINT1, CLIP2, CLN8, CLOCK, CLSTN3, CMIP, CMPK1, CNIH1, CNIH4, COL12A1, COL15A1, COL1A1, COL1A2, COL27A1, COL3A1, COL4A1, COL4A2, COL5A1, COL5A2, COL6A1, COL6A2, COL6A3, COL7A1, COL8A1, COMMD5, COPA, COPB2, COPG1, COQ10B, COTL1, COX16, COX19, COX5A, CPD, CPEB2, CPPED1, CPXM1, CREB3L1, CREB3L2, CREB5, CRY1, CSGALNACT1, CSTB, CSTF2T, CTHRC1, CTSB, CTSC, CTSH, CTSK, CTSL, CTSS, CUL2, CXCL1, CXCL2, CXCL3, CXCL8, CYB561, CYBA, CYLD, CYP26B1, DAB2, DAD1, DAXX, DBNDD2, DCBLD1, DCLK3, DCN, DCTN4, DCUN1D5, DDA1, DDX21, DDX39A, DDX39B, DEDD2, DERA, DERL1, DERL2, DESI1, DESI2, DHRS4, DNAJA1, DNAJA4, DNAJB1, DNAJB11, DNAJB9, DNAJC1, DNAJC15, DNAJC25, DNPH1, DOT1L, DPH2, DPH3, DPM2, DPYSL2, DRAM1, DTX2, DTX4, DUSP12, DUSP14, DUSP3, DUSP4, DYRK3, E2F6, EAF1, EBNA1BP2, ECE1, EDEM2, EEF1G, EFHD2, EGFL6, EGLN2, EID2, EIF1, EIF1AD, EIF2AK3, EIF4E2, EIF4EBP1, EIF4H, EIF5, EIF5A, ELK1, ELK3, ELL, ELL2, ELOC, ELOVL1, ELOVL4, EMC6, EMILIN1, EMILIN2, EML1, EML4, EMP1, EMP2, EMP3, ENC1, ENO1, ENO2, ENTPD1, EPN1, ERCC1, ERO1A, ERO1B, ERRFI1, ETF1, ETHE1, ETS1, ETS2, F3, FADD, FAM110B, FAM114A1, FAM174A, FAM177A1, FAM20C, FAM219A, FAM222B, FAM50A, FAP, FCMR, FIBP, FKBP10, FKBP1A, FKBP7, FLT1, FLT3LG, FN1, FNBP4, FNDC3B, FOSL1, FOXF2, FSCN1, FSTL1, FTH1, FTL, FUOM, FXYD5, FZD10, G0S2, G3BP2, GABARAP, GABARAPL1, GAK, GALNS, GALNT2, GAPDH, GARS1, GASK1B, GBE1, GCLM, GDF15, GDI2, GEM, GEMIN7, GET4, GFPT1, GFPT2, GLIPR1, GLIS3, GLMP, GLRX, GLRX2, GLUD1, GMFB, GMFG, GMPPA, GMPPB, GNAI1, GNAI3, GNG10, GNG5, GNPNAT1, GNPTG, GOLGA3, GOLGA4, GOLT1B, GORASP2, GPC1, GPR180, GPR183, GPRC5A, GPX8, GRINA, GSTO1, GTF3C3, GUCD1, H2AJ, H2BC12, HAPLN3, HBEGF, HBP1, HDAC10, HDLBP, HEBP1, HECTD4, HEG1, HERPUD1, HEY1, HIF1A, HILPDA, HINT3, HIPK3, HIVEP3, HLX, HM13, HMGN4, HMOX1, HSCB, HSD11B1, HSP90AA1, HSPA12A, HSPA1A, HSPA1B, HSPA5, HSPA6, HSPA8, HSPB8, HSPD1, HSPE1, HSPH1, HTATIP2, HTRA3, HUS1, HYCC1, IARS1, ICAM1, ICAM3, IDS, IER3, IER3IP1, IFNAR2, IFNGR1, IFNGR2, IGF1R, IGFBP3, IGFBP4, IKBIP, IKBKB, IKBKE, IL15RA, IL1R1, IL1RAP, IL24, IL32, IL3RA, IL4R, ILF2, ILKAP, ILRUN, IMPDH1, INHBA, INKA2, INO80, INSIG1, IQCJ-SCHIP1, IRAK3, IRS1, ISG20, ITGA2, ITGA4, ITGA5, ITPRIPL2, JAGN1, JARID2, JDP2, JMJD6, KANSL2, KCTD20, KDELR1, KDELR2, KDELR3, KDM3A, KDM5B, KDM6A, KDM6B, KDM7A, KDSR, KIFAP3, KLF10, KLF3, KLF6, KLHL5, KREMEN1, KRI1, KRTCAP2, KYNU, LACTB, LAMB1, LAMB3, LAMC3, LAMP2, LARGE1, LARP6, LATS2, LAYN, LCP2, LDHA, LEF1, LGALS1, LGALS3, LGMN, LHFPL2, LIF, LIMK2, LIMS1, LMAN1, LMBR1, LMCD1, LMNA, LOX, LOXL2, LPGAT1, LPIN2, LRIF1, LRRC40, LRRC42, LRRC59, LRRFIP1, LRWD1, LSM12, LSM6, LTBP4, LTBR, LUM, LXN, LYPD1, LYPLA2, MAD2L1BP, MAFG, MAFK, MAGED1, MAGEH1, MAGOHB, MAN2B1, MANF, MAP1LC3B, MAP2K3, MAP3K8, MAP7D1, MAPKAPK2, MARCKS, MB21D2, MCC, MCM3AP, MCUB, MED10, MED13L, MED17, MED21, MED8, MEDAG, MEIS1, MEST, METRNL, METTL1, METTL22, METTL25B, MFSD1, MFSD12, MGAT1, MIA2, MICAL2, MID1IP1, MIF, MIMS1, MKLN1, MLLT1, MMADHC, MMGT1, MMP14, MMP19, MMP2, MON1B, MORF4L2, MOSMO, MOSPD1, MPDU1, MPZL1, MRPL14, MRPL17, MRPL36, MRPL38, MRPS10, MRPS17, MRPS24, MSANTD3, MSC, MTCH2, MTFP1, MTMR2, MTPAP, MTPN, MTRF1L, MTX1, MUC12, MVP, MYADM, MYDGF, MYNN, MYO10, NAA50, NAGA, NAGK, NAMPT, NANS, NARF, NAT10, NAV1, NBPF14, NCLN, NCOA7, NDEL1, NDFIP2, NDRG1, NECTIN2, NEDD4, NEK6, NELFCD, NEU1, NFAT5, NFATC1, NFATC2, NFE2L2, NFIL3, NFKB1, NFKB2, NFKBIA, NFKBIB, NFKBIE, NFKBIZ, NGRN, NIBAN2, NICOL1, NINJ1, NIPA2, NME2, NNMT, NOCT, NOL11, NOM1, NOP16, NPC1, NPC2, NPTN, NPTX2, NQO1, NR1D1, NRAS, NRBF2, NRP2, NSUN2, NUAK2, NUBP1, NUMB, NUMBL, NUP50, NUS1, NXN, NXT1, OGFRL1, OLFM2, OPTN, ORAI1, ORAI2, OSBPL8, OSER1, OSMR, OSTC, OVCA2, P3H1, P3H2, P3H4, P4HA1, P4HA2, P4HB, PAG1, PAGR1, PAM, PAM16, PANX1, PAPPA, PAPSS2, PARVB, PATL1, PBDC1, PCED1A, PDCD5, PDE8A, PDIA3, PDK3, PDLIM3, PDLIM4, PDXDC1, PDXK, PDZRN3, PEA15, PEDS1, PELO, PEX13, PFKFB3, PFN1, PGAP6, PGD, PGK1, PGM2L1, PGM3, PHC2, PHYHD1, PI15, PI4KB, PIGH, PIGQ, PIH1D1, PIK3IP1, PIM1, PIM2, PIM3, PIP4P1, PIP5K1A, PITPNC1, PKM, PKNOX1, PLA2G4C, PLAA, PLAT, PLAU, PLAUR, PLEKHB2, PLEKHF1, PLIN2, PLIN3, PLOD1, PLOD2, PLOD3, PLP2, PLSCR3, PMAIP1, PMM2, PNKP, PNP, PNPLA6, POLD4, POLR2H, POLR3D, POM121, POMP, POSTN, POU2F2, PPIA, PPIB, PPIF, PPP1R15B, PPP2CA, PPP3CA, PPP3CC, PPP3R1, PPP6C, PPRC1, PRDM1, PRDX1, PRDX4, PRELID1, PRKAB2, PRKAR1A, PRKD2, PRMT2IP, PRNP, PROCR, PRPS2, PRR16, PRSS23, PRXL2C, PSD3, PSEN1, PSMA5, PSMA6, PSMC1, PSMC6, PSMD11, PSMD14, PSMD6, PSMD7, PSMD8, PSMG1, PTBP3, PTDSS1, PTGES, PTGS2, PTK7, PTP4A1, PTPA, PTPN1, PTPN2, PTPRE, PTTG1, PXDN, PXK, PYCARD, PYCR1, QSOX1, RAB11A, RAB13, RAB21, RAB23, RAB24, RAB27A, RAB31, RAB32, RAB5A, RAB5IF, RAB9A, RABAC1, RABGEF1, RABGGTB, RABIF, RAE1, RAI14, RALA, RAP1B, RBM17, RBM4, RBM7, RCAN1, RCC1, RCE1, RCL1, RCN1, RCN3, REEP4, REL, RELA, RELB, REXO2, RFC2, RFX2, RGS10, RGS19, RGS3, RHBDD2, RHOG, RHOQ, RIPK2, RIPOR3, RIT1, RMC1, RNASEK, RNF138, RNF141, RNF145, RNF24, RNMT, RORA, RP2, RP9, RPLP0, RPN1, RPP21, RPP25, RPS6KA3, RPS6KB1, RRBP1, RRP1, RUNX1, S100A10, S100A11, S100A13, S100A3, S100A6, SAMD4A, SAR1A, SAR1B, SARAF, SARNP, SARS1, SAT1, SCAF1, SCO2, SCYL2, SDC4, SDCBP, SDE2, SDF2L1, SEC11A, SEC13, SEC23B, SEC24A, SEC24C, SEC31A, SEC61A1, SEC61B, SEC61G, SEL1L, SELENOM, SELENOS, SEPTIN9, SERP1, SERPINE1, SERPINE2, SERPINH1, SETD4, SETD7, SEZ6L2, SFXN3, SGIP1, SGK1, SH3BGRL3, SH3GL1, SH3GLB1, SHC1, SHMT2, SHROOM1, SIL1, SLC11A2, SLC15A4, SLC16A3, SLC17A5, SLC17A9, SLC1A1, SLC1A5, SLC25A14, SLC25A37, SLC26A6, SLC2A6, SLC30A1, SLC30A6, SLC30A7, SLC31A1, SLC31A2, SLC35B1, SLC35B2, SLC35F5, SLC35G2, SLC39A14, SLC39A7, SLC39A9, SLC3A2, SLC43A2, SLC61A1, SLC75A1, SLC7A5, SLC7A6, SMAD3, SMAD7, SMAGP, SMIM13, SMIM3, SMOX, SMPDL3A, SMS, SMURF1, SMURF2, SNAI1, SNAI2, SNAPC1, SND1, SNRPA1, SNRPG, SNX9, SOCS1, SOCS4, SOCS5, SOD2, SPARC, SPATA13, SPATA2L, SPCS3, SPHK1, SPNS1, SPON2, SPPL2A, SPRING1, SPRY4, SPRYD7, SPSB1, SQLE, SQOR, SQSTM1, SRA1, SRC, SRD5A3, SRM, SRP68, SRPRB, SRPX2, SRRT, SSH1, SSNA1, SSR3, ST3GAL1, STAMBPL1, STARD3, STARD4, STC1, STC2, STEAP1, STIP1, STK16, STK17A, STK38L, STK40, STMP1, STRAP, STT3A, STX11, STX4, SULF1, SURF4, SYNJ2, TAF13, TAF6L, TAGLN2, TANK, TARS1, TBC1D23, TBC1D25, TBPL1, TCP1, TDO2, TEAD4, TEN1, TES, TFE3, TFG, TFPI, TGIF1, TGM2, THBD, THBS1, THBS2, THOC5, TIAL1, TICAM1, TIGAR, TIMM17A, TIMM23, TIMP1, TKT, TLE3, TLNRD1, TM2D2, TM9SF1, TMED2, TMED3, TMED5, TMED9, TMEM115, TMEM131, TMEM132A, TMEM165, TMEM167A, TMEM179B, TMEM183A, TMEM208, TMEM217, TMEM263, TMEM35B, TMEM39A, TMEM45A, TMEM53, TMEM69, TMEM87B, TMEM9B, TMOD3, TMSB10, TMUB1, TMX1, TMX3, TNC, TNFAIP3, TNFAIP6, TNFAIP8, TNFRSF10B, TNFRSF12A, TNFRSF21, TNFSF15, TNIP1, TNIP2, TNS3, TOE1, TOM1, TOMM5, TP53BP2, TP53I3, TP53RK, TPI1, TPM3, TPST1, TPST2, TRAF2, TRAF3, TRAF3IP2, TRAF4, TRAK2, TRAM1, TRAPPC5, TREM1, TRIB1, TRIB3, TRIM37, TRIM41, TRIM47, TRMT10C, TSKU, TSLIG3A, TSPAN11, TSPAN15, TSR1, TTC39B, TUBA1C, TUBB2A, TUBB3, TUBB4B, TUSC3, TVP23B, TWIST1, TXNDC15, TXNDC17, TXNL1, TXNRD1, TYMP, U2AF1, UAP1, UBA5, UBAP2L, UBD, UBE2D3, UBE2V1, UBFD1, UBQLN1, UBR7, UBTD1, UCHL1, UCK2, UFM1, UGCG, UGDH, UMAD1, UPP1, URM1, USP3, USP36, USP38, USP4, USP7, USPL1, UTP18, VAT1, VCAM1, VCP, VDAC1, VEGFA, VGLL3, VIM, VPS26C, VPS39, VPS4A, VWA1, WARS1, WASHC2A, WDR41, WDR45, WDR45B, WDR83, WIPI1, WLS, WNT5A, WTAP, XBP1, XPNPEP1, YARS1, YIF1A, YKT6, YRDC, YWHAG, ZBTB21, ZBTB43, ZC3H12A, ZDHHC16, ZFAND2A, ZFAND3, ZFP91, ZGPAT, ZNF143, ZNF267, ZNF281, ZNF410, ZNF469, ZNF622, ZNF800, ZSWIM4, ZYX

Column: Table1.xlsx-Table_S9-Elyada_PDAC_iCAF
Genes (16): ACTA2, BGN, CALD1, COL10A1, CST1, CTHRC1, GRP, HOPX, IGFBP7, INHBA, MMP11, MYL9, POSTN, TAGLN, TPM1, TPM2

Column: Table1.xlsx-Table_S9-Elyada_PDAC_myCAF; Table1.xlsx-Table_S9-Hanley_NSCLC_adventitial
Genes (83): ABCA10, ABCA8, ABLIM1, ACKR3, ACKR4, ADD3, AKAP12, AOX1, APOD, BIN1, C16orf89, C1QTNF3, C1R, C3, C7, CADM3, CCDC80, CD34, CFD, CLEC3B, CLU, CNTFR, CPE, CPXM2, CST3, CXCL14, CYBRD1, DCN, EBF1, EFEMP1, ESR1, FAIM2, FAM180B, FBLN1, FBLN2, FGL2, GALNT15, GPNMB, GPRC5A, GSN, IGFBP6, ITM2A, KLF4, LEPR, LMO3, LRRN4CL, MBP, MEDAG, MFAP5, MGST1, MTUS1, MYOC, NDRG1, NPR1, NPY1R, NT5E, NTN4, OGN, OMD, PCOLCE2, PDGFRL, PI16, PID1, PLA2G2A, PODN, PROS1, PTGFR, PTGIS, RGMA, RSPO3, SCARA5, SCN1B, SCPEP1, SERPINF1, SFRP1, SFRP2, SFRP4, SH3BP5, SLPI, TNNT3, TXNIP, UAP1, VIT

Column: Table1.xlsx-Table_S9-Galbo_PanCancer_pan-dCAF
Genes (69): ADAM12, ANGPTL2, ANGPTL4, ANTXR1, ASPN, C1R, C1S, CCN2, COL11A1, COL12A1, COL1A1, COL1A2, COL3A1, COL5A1, COL6A1, COL6A2, COL8A1, CPXM1, CRABP2, CTHRC1, CTSK, CYP1B1, DCN, EMP1, FN1, GREM1, HTRA3, IGFBP3, INHBA, ITGA11, ITGA5, ITGB1, LGALS1, LMNA, LOX, LOXL1, LOXL2, LUM, MGP, MMP2, MORF4L2, P4HA3, PDLIM4, PLAU, PLAUR, POSTN, PRSS23, RARRES2, RIN2, SERPINE1, SERPINF1, SFRP2, SNAI2, SPHK1, SPON2, STEAP1, SULF1, TGFBI, THBS2, THY1, TIMP1, TMEM119, TMEM176B, TNFAIP6, TNFRSF12A, TPM4, UAP1, VCAN, YIF1A

Column: Table1.xlsx-Table_S9-Galbo_PanCancer_pan-iCAF
Genes (42): ABI3BP, ADH1B, C1R, C1S, C3, CCDC80, CCN1, CCN2, CCN5, CFD, CST3, CXCL12, CYP1B1, DCN, DPT, EFEMP1, ELN, FBLN1, FHL1, FHL2, FIBIN, GPC3, GPX3, GSN, IGF1, IGFBP5, IGFBP6, KLF4, MFAP4, MGP, MGST1, PLA2G2A, PODN, PTGDS, RARRES1, SELENOP, SERPINF1, SFRP2, SFRP4, SLC40A1, TMEM176A, TMEM176B

Column: Table1.xlsx-Table_S9-Galbo_PanCancer_pan-iCAF-2
Genes (31): ABI3BP, ABL2, APOD, C3, CCL2, CDKN1A, CLU, CST3, CXCL2, CYP1B1, DUSP1, EGR1, FOSB, GADD45B, GEM, GFPT2, ICAM1, IER3, JUNB, NFKBIA, NR4A1, NR4A3, OGN, PIM1, RARRES1, SAT1, SOD2, THBS1, TNFAIP2, UAP1, ZFP36

Column: Table1.xlsx-Table_S9-Galbo_PanCancer_pan-myCAF
Genes (53): A2M, ACTA2, ADAMTS1, ADAMTS4, ADIRF, APOLD1, CALM2, CAV1, CAVIN3, COXFA4L2, CPE, CPM, CRIP1, CRIP2, CRYAB, CSRP1, CSRP2, CYB5R3, FAM13C, FILIP1, FRZB, GJA4, GUCY1A1, GUCY1B1, ID3, IGFBP7, ISYNA1, ITGB1, KCNE4, MAP1B, MCAM, MEF2C, MGST3, MYH11, MYLK, NDRG2, NDUFS4, OAZ2, OLFML2A, PGF, PHLDA1, PPP1R14A, PTP4A3, RGS16, RGS5, SPARCL1, TAGLN, TIMP3, TINAGL1, TPM1, TPM2, UBA2, YIF1A

Column: Table1.xlsx-Table_S9-Galbo_PanCancer_pan-pCAF
Genes (17): ADAM12, CD248, COL12A1, COL1A1, COL5A1, COL6A1, COL6A2, COL8A1, CTHRC1, DIAPH3, FN1, LOX, LOXL1, LOXL2, NUSAP1, POSTN, THY1

Column: Table1.xlsx-Table_S9-Gao_PanFibroblast_c01_MYH11_SMC
Genes (380): ABTB1, ACTA2, ACTB, ACTG2, ACTN1, ACTN4, ACTR3, ADAMTS1, ADAMTS4, ADCY3, ADIRF, AK1, ALDOA, ANAPC16, ANGPT1, ANGPT2, ANP32B, ANXA6, AOC3, AOPEP, ARHGAP1, ARHGAP10, ARHGAP29, ARHGDIB, ARHGEF17, ARHGEF7, ARID5A, ARL6IP4, ARPC1A, ARPC2, ARPC5, ATF3, ATP2B4, ATP5F1B, ATP5MC2, ATP5ME, ATP5MK, B3GNT2, BCAM, BGN, BTG1, BTG2, C11orf96, C12orf57, C12orf75, C1QTNF1, C1orf54, C5orf24, CABIN1, CALD1, CALM1, CALM2, CALM3, CAMK2G, CAMTA1, CAP1, CAP2, CAPZA2, CASQ2, CAV1, CAV2, CAVIN1, CAVIN3, CBX6, CCDC107, CCDC3, CCND1, CD151, CD46, CD9, CDH6, CDK2AP2, CDKN1A, CDKN1B, CFL2, CHCHD10, CHURC1, CKB, CLIC4, CLMN, CNN1, COBLL1, COL18A1, COX14, COX17, COX20, COX4I2, COX5B, COX6A1, COX6C, COX7A1, COX7A2, COX7B, COX7C, COX8A, COXFA4, COXFA4L2, CPE, CPM, CRIM1, CRIP1, CRIP2, CRISPLD2, CRTAP, CRYAB, CSDE1, CSPG4, CSRP1, CSRP2, CYB5R3, CYCS, CYSTM1, DBI, DMPK, DSTN, EBF1, ECRG4, EDNRA, EEF1G, EFHD1, EHD2, EMD, ENTPD1, EPAS1, EPS8, ESAM, ESD, EZR, FABP4, FADS3, FAU, FBXO32, FDFT1, FHL5, FILIP1, FIS1, FKBP5, FLNA, FOXS1, FRY, FRZB, FXYD1, GADD45B, GAPDH, GBP2, GJA4, GJC1, GPRC5C, GPX3, GSTK1, GSTP1, GUCY1A1, H1-0, H2AJ, H4C3, HCFC1R1, HES4, HEY2, HEYL, HIGD1B, HIP1, HLA-C, HMGN3, HSDL2, HSPB1, HSPB6, HSPB8, ID1, ID3, ID4, IFITM1, IFITM2, IGFBP5, IGFBP7, ILK, INPP4B, IQGAP1, IRAG1, ISYNA1, ITGA7, JAG1, JUNB, KANK2, KCNAB1, KCNE4, KCNMB1, KIAA0040, KLF2, KLHL23, KTN1, LAMA5, LBH, LDHB, LGI4, LHFPL6, LMOD1, LPP, LRRC32, LTBP1, MAP1B, MAP3K7CL, MAP7D3, MAPRE2, MCAM, MEF2C, MEF2D, MFGE8, MGLL, MGST3, MOB2, MPRIP, MRGPRF, MRPL33, MSN, MSRB3, MT1E, MT1M, MT1X, MTHFD2, MYH11, MYH9, MYL6, MYL9, MYLK, NAPA, NDRG2, NDUFA1, NDUFA12, NDUFA3, NDUFA5, NDUFB1, NDUFB10, NDUFB4, NDUFB7, NDUFB9, NDUFC1, NDUFS5, NDUFV2, NET1, NEXN, NFASC, NFIB, NGRN, NIBAN1, NOL3, NOTCH3, NR2F2, NR4A1, NR4A2, NRGN, NRIP2, NTN4, NTRK2, NUDT4, OAZ2, OLFML2A, OSBPL9, PACSIN2, PARM1, PBXIP1, PCSK7, PDE1A, PDE3A, PDE5A, PDGFA, PDGFRB, PDK4, PDLIM1, PDLIM3, PDLIM5, PDLIM7, PFN1, PGF, PHLDA1, PHLDA2, PHLDB2, PICALM, PIN1, PKIG, PLAC9, PLN, PLP2, PLS3, PNPLA2, PNRC1, PPDPF, PPIA, PPP1CB, PPP1R12A, PPP1R12B, PPP1R14A, PRKG1, PSME1, PTGIR, PTK2, PTMA, PTP4A3, RABGAP1, RAD23A, RALY, RASD1, RASGRP2, RASL11A, RASL12, RBPMS, RBPMS2, RCAN2, RERG, RERGL, RGS16, RGS5, RHOA, RHOB, ROCK1, RSU1, S100A4, SBDS, SELENOM, SELENOW, SEPTIN4, SEPTIN7, SERPINI1, SGCA, SH3BGRL, SKP1, SLC25A4, SLC25A5, SLC7A2, SLIT3, SLMAP, SMIM12, SMTN, SNCG, SOD3, SORBS2, SORBS3, SORT1, SPARCL1, STOM, SYNE2, SYNGR2, SYNM, SYNPO2, SYPL1, TACC1, TAGLN, TBC1D1, TBX2, TGFB1I1, TINAGL1, TLN1, TMEM38B, TMEM47, TNS1, TOB1, TOB2, TPM1, TPM2, TSC22D1, TSC22D3, TTLL7, UBA2, UBXN1, UQCR11, UQCRB, UQCRC1, UQCRQ, UTRN, VAMP2, VASP, VCL, VDAC2, WDR1, WFDC1, YWHAQ, YWHAZ, ZBTB16, ZFAND1, ZFHX3, ZFYVE21

Column: Table1.xlsx-Table_S9-Gao_PanFibroblast_c03_COL15A1_progenitor_fibroblast
Genes (226): ABCA10, ABCA6, ABCA8, ABCA9, ABI3BP, ADD3, ADH1B, AHNAK, ALDH1A1, ANGPTL1, ANXA1, APOD, APOE, ARL6IP5, ASPH, ATP6V0C, AZI2, BDH2, BICC1, BOC, C1R, C1S, C1orf21, C3, C7, CCDC80, CCN5, CD248, CD34, CELF2, CFD, CFH, CHD9, CHRDL1, CILP, COL14A1, COL15A1, COL6A2, COLEC12, CPE, CPNE3, CPQ, CPXM1, CST3, CTSF, CTSH, CTSK, CXCL12, CXCL14, CYB5A, CYBRD1, DAB2, DCLK1, DCN, DPT, DPYSL2, EBF1, ECM2, EEF1G, EFEMP1, EGR1, ELN, EMP1, EPHX1, FBLN1, FBLN2, FBLN5, FCGRT, FGF7, FGFR1, FGL2, FIBIN, FOS, FSTL1, FXYD1, GABARAP, GAS1, GAS6, GLUL, GPC3, GPNMB, GPX3, GPX4, GRINA, GSN, GSTM5, HSD17B11, HSPB6, HSPG2, IFI16, IFITM1, IFNGR1, IGF1, IGFBP4, IGFBP6, IL6ST, ISLR, ITIH5, ITM2A, ITM2B, KCTD12, KLF4, KRTCAP2, LAMA2, LAMB1, LAMC1, LAPTM4A, LGALS3, LGALS3BP, LHFPL6, LIMA1, LRP1, LRRN4CL, LSP1, LTBP4, LUM, MAFB, MAN1A1, MBNL1, MFAP4, MGP, MGST1, MPZL1, MT-ATP8, MT-ND3, MT-ND4L, MT-ND6, MT1M, MT1X, MXRA8, MYCBP2, N4BP2L2, NEGR1, NFIA, NFIB, NFIC, NFIX, NOVA1, NPC2, NUPR1, OGN, OLFML3, PAM, PCDH18, PCOLCE, PDGFRA, PDGFRL, PDK4, PID1, PIK3R1, PLA2G2A, PLAC9, PLAGL1, PLBD1, PLEKHH2, PLPP3, PLSCR4, PLTP, PMP22, PNISR, PODN, PRCP, PRELP, PRNP, PROS1, PRRX1, PSAP, PTGDS, RARRES1, RASD1, RBMS3, REV3L, RGMA, RNASE4, RUNX1T1, S100A10, S100A13, S100A6, SAMHD1, SCARA5, SCPEP1, SEC62, SELENOP, SERPINE2, SERPINF1, SERPING1, SFRP2, SGCE, SH3BP5, SLIT2, SLIT3, SMARCA2, SMOC2, SOD3, SON, SPRY1, SPTBN1, SRPX, SRSF5, SSPN, STEAP1, STEAP2, SVEP1, TCF4, TCF7L2, TFPI, TGFBR2, TGFBR3, TMEM176A, TMT1A, TMX4, TNFAIP2, TNFSF10, TNXB, TRAM1, TRIP10, TSC22D3, TSHZ2, TSPAN4, TWIST2, TXNIP, VAT1, WSB1, ZBTB20, ZFP36, ZFP36L2

Column: Table1.xlsx-Table_S9-Gao_PanFibroblast_c04_LRRC15_myofibroblast
Genes (367): A1BG, ABRACL, ACTB, ACTG1, ACTN1, ADAM12, ADAMTS12, ADAMTS2, AEBP1, ALDH1B1, ANGPTL2, ANKH, ANTXR1, ARF4, ARHGAP1, ARL4C, ASPN, ATOX1, ATP5F1E, ATP5MC1, ATP5MC2, ATP5MC3, ATP5ME, ATP5MF, ATP5MG, ATP5MJ, ATP5MK, ATP5PD, ATP5PF, ATXN1, BBLN, BEX3, BGN, BMP1, BNC2, C11orf24, C12orf75, C19orf53, C1QTNF3, C1QTNF6, C1orf198, CADM1, CALU, CAPG, CAPZB, CAVIN1, CAVIN3, CCN2, CCN4, CD276, CD55, CD99, CDH11, CDKN2A, CERCAM, CFL1, CHPF, CILP, CKAP4, CLEC11A, CLIC4, CMTM3, CNN2, COL10A1, COL11A1, COL12A1, COL15A1, COL16A1, COL1A1, COL1A2, COL3A1, COL5A1, COL5A2, COL5A3, COL6A1, COL6A2, COL6A3, COL8A1, COL8A2, COLGALT1, COMP, COPS9, COPZ2, CRABP2, CREB3L1, CTHRC1, CTNNB1, CTSB, CTSK, CTSZ, DAP, DIO2, DPYSL3, EDIL3, EFEMP2, ELN, ELOB, EMILIN1, ENAH, ETV1, F13A1, FAM114A1, FAP, FBLN2, FBN1, FBXO32, FIBIN, FKBP10, FKBP9, FLNA, FLNB, FN1, FNDC1, FNDC3B, FOSL2, FOXP1, FRMD6, FSCN1, FSTL1, FZD1, GABARAP, GALNT1, GALNT10, GAPDH, GAS1, GAS6, GASK1B, GJA1, GJB2, GLIS2, GLMP, GLT8D2, GOLM1, GOLM2, GPC1, GPX7, GPX8, GREM1, GRP, GXYLT2, HCFC1R1, HDLBP, HEG1, HMCN1, HSPG2, HTRA1, HTRA3, IFI27, IFI6, IGFBP3, IL32, INHBA, ISG15, ISLR, ITGA11, ITGA5, ITGAV, ITGB1, ITGB5, ITGBL1, JTB, KDELR2, KDELR3, KIAA0930, KIAA1217, KIF26B, LGALS1, LMAN1, LMCD1, LMO7, LOX, LOXL1, LOXL2, LRP1, LRRC15, LTBP2, LUM, LY6E, MAGED1, MAN2A1, MARCKS, MARVELD1, MATN3, MCRIP1, MDK, METTL26, MFAP2, MICAL2, MIF, MINDY2, MMP11, MMP14, MMP2, MRC2, MRPS6, MSRB3, MT-ATP6, MT-ATP8, MT-CO2, MT-ND3, MT-ND4L, MT-ND5, MT-ND6, MXRA5, MXRA8, MYDGF, MYH9, MYL12A, MYL6, MYO1D, MYOF, NBDY, NBL1, NCOR2, NICOL1, NID2, NME2, NOX4, NREP, NRP2, NTM, NUAK1, NXN, OLFML2B, OST4, OSTC, P3H1, P3H3, P3H4, P4HA1, P4HA3, P4HB, PALLD, PAM, PARVA, PCDH7, PDGFC, PDGFRL, PDLIM2, PDLIM3, PDLIM5, PDLIM7, PDPN, PERP, PFN1, PKM, PLAU, PLAUR, PLEC, PLOD1, PLOD2, PLPP4, PLS3, PLXDC2, PLXNC1, PMEPA1, PODN, PODNL1, POSTN, PPDPF, PPFIBP1, PPIB, PPIC, PRICKLE1, PRRX1, PRSS23, PTGFRN, PTK7, PTPN14, PTTG1IP, PXDN, PYCR1, RAB31, RAI14, RARRES2, RCN3, REX1BD, RIN2, RNF144A, ROR2, RPL28, RPS27L, RRBP1, RTL8C, RUNX1, RUNX2, S100A11, S100A16, SCARF2, SDC1, SEC23A, SEC24D, SEC31A, SEC61A1, SEC61G, SELENOF, SELENOH, SELENOM, SELENOW, SEM1, SEPTIN11, SERF2, SERPINH1, SFRP2, SFRP4, SGCD, SGIP1, SH3BGRL3, SH3PXD2A, SH3PXD2B, SLC16A3, SLC39A13, SLC44A1, SLC6A6, SMCO4, SMYD3, SOX4, SPARC, SPATS2L, SPHK1, SPOCK1, SPON1, SPON2, SRPX2, SSR3, STAT1, STAT2, STMP1, SUGCT, SULF1, SULF2, SURF4, TAGLN, TCF4, TGFBI, THBS1, THBS2, THY1, TIMP2, TIMP3, TMED3, TMED9, TMEM158, TMEM167A, TMEM45A, TMSB10, TNC, TNFRSF12A, TPM1, TPM2, TPM4, TPST2, TSPO, TTC3, UNC5B, VCAN, VGLL4, VMP1, VOPP1, WIPF1, WNK1, WNT2, YIF1A, ZBED1, ZFHX4, ZNF469, ZYX

Column: Table1.xlsx-Table_S9-Gao_PanFibroblast_c05_PI16_progenitor_fibroblast
Genes (342): ABI3BP, ABLIM1, ACKR3, ADAM33, ADAMTS5, ADAMTSL4, ADD3, ADGRD1, ADH1B, ADI1, ADM, AHNAK, AHNAK2, AKR1C2, AKR1C3, ALDH1A3, ANGPTL1, ANGPTL2, ANK2, ANXA1, ANXA2, ANXA4, AOX1, AP3S1, APBB1IP, APP, ARL2, ARL4D, ARL6IP5, ASPN, ATP6V0C, ATRAID, BAG2, BIN1, BLVRB, BMERB1, BTG2, C12orf75, C16orf89, C17orf58, C1QTNF2, C1QTNF3, C1R, C1S, C1orf21, C3, CAB39L, CADM3, CALHM2, CAPG, CAPN2, CAST, CAVIN1, CAVIN3, CBR3, CCDC80, CCN5, CD248, CD34, CD47, CD55, CD9, CD99, CDC42EP2, CDKN1A, CELF2, CERCAM, CES1, CFD, CFH, CHRDL1, CILP, CLDN11, CLEC3B, CLTB, CLU, COL14A1, COL6A2, CPQ, CRABP2, CREB5, CRIP1, CST3, CTSA, CTSF, CTSH, CTSK, CUTC, CYB5A, CYBRD1, DAB2, DBN1, DCLK1, DCN, DDAH2, DHRS3, DNAJB1, DPT, DPYSL2, DUSP1, EBF1, ECM1, ECM2, EEF1G, EFEMP1, EGR1, ELN, EMILIN2, EMP1, EMP3, F10, FAM114A1, FBLN1, FBLN2, FBN1, FCGRT, FEZ1, FGF7, FGFR1, FGL2, FHL1, FLRT2, FSTL1, FTL, FXYD1, FYN, GABARAP, GALNT15, GAS1, GAS7, GFPT2, GLIPR2, GLUL, GNB2, GPNMB, GPRC5A, GPX3, GPX4, GRN, GSN, GSTM5, GSTP1, GYPC, HEXA, HEXB, HIGD1A, HSD3B7, HSPB6, HSPB8, HTRA3, IER3, IGF1, IGF2, IGFBP4, IGFBP5, IGFBP6, IL33, ISLR, ITGB1BP1, ITGBL1, ITIH5, ITM2A, ITM2B, KLF3, KLF4, LAMB2, LAMP1, LAPTM4A, LDHA, LEPR, LGALS3, LHFPL6, LIMA1, LMNA, LOX, LOXL1, LRP1, LRRC17, LRRN4CL, LSP1, LTBP4, LUM, LY6E, MAFF, MAP1A, MCRIP1, MCUB, MEDAG, MESD, METRNL, MFAP4, MFAP5, MGP, MGST1, MMP2, MMP23B, MRC2, MYADM, MYC, MYDGF, NCOR2, NFIA, NFIB, NFIX, NFKBIZ, NOVA1, NPC2, NPDC1, NPR1, NT5E, NUCB2, NUPR1, OAF, OGN, OLFML1, OLFML3, OMD, OSR1, OSR2, PALM, PAM, PAMR1, PCOLCE, PCOLCE2, PCSK5, PDGFRL, PHGDH, PI16, PID1, PIGT, PIK3R1, PLA2G2A, PLAC9, PLBD1, PLD3, PLP2, PLPP1, PLPP3, PLTP, PMP22, PODN, PPIC, PPL, PRDX4, PRELP, PROCR, PRSS23, PSAP, PTGES, PTGIS, PTHLH, PXDC1, PXN, QSOX1, RAB32, RAMP2, RARRES1, RECK, REXO2, RHOA, RHOB, RNASE4, RNH1, RTL8C, RTN3, RTN4, S100A10, S100A11, S100A13, S100A4, S100A6, SCARA5, SDC2, SDCBP, SDF4, SELENOP, SELENOS, SELENOW, SEMA3B, SEMA3C, SERPINE2, SERPINF1, SERPING1, SESTD1, SFRP1, SFRP2, SFRP4, SH3BGRL3, SH3BP5, SH3D19, SLC29A1, SLIT3, SLPI, SMIM14, SNX21, SOCS1, SOD3, SPRYD3, SPTBN1, SRPX, SSC5D, SSPN, STMP1, SVBP, SVEP1, TAGLN2, TENT5A, TGFBR2, TGFBR3, THBS3, THY1, TIMP2, TMSB4X, TMT1A, TNFAIP2, TNXB, TPPP3, TPST1, TRAM1, TRIOBP, TRIP10, TSPAN4, TSPO, TUBA1A, TUBB, TUBB2A, TUBB6, TWIST2, UAP1, UCHL1, UGDH, UGP2, USP53, VASN, VAT1, VGLL3, VSIR, YWHAH, ZFP36, ZFP36L2, ZNF385A, ZYX

Column: Table1.xlsx-Table_S9-Gao_PanFibroblast_c07_IL6_inflammatory_fibroblast
Genes (825): AAMP, AATF, ABCE1, ABCF1, ABL2, ACSL3, ACSL4, ADAM17, ADAMTS4, ADPRHL1, ADRM1, AGO2, AHCYL1, AHSA1, AK2, AK6, AKAP12, AKIRIN1, AKIRIN2, AKR1C1, AKR1C2, AMD1, AMOTL1, ANGPTL4, ANKLE2, ANKRD11, ANKRD28, ANXA2, ANXA5, APOD, ARF1, ARF6, ARID5A, ARID5B, ARIH2, ARL6IP1, ARL8B, ARPC5L, ARPP19, ARRDC3, ARSG, ASAP1, ATF4, ATG101, ATP13A3, ATP1A1, ATP1B3, ATP2B1, ATP5F1B, ATP5F1C, ATP5F1E, ATP5MC1, ATP5MC3, ATP5MF, ATP5MG, ATP5MJ, ATP5MK, ATP5PB, ATP5PF, ATP6V0B, ATP6V1B2, B4GALT1, B4GALT3, BAG1, BASP1, BAZ1A, BCCIP, BID, BIRC3, BLOC1S2, BOD1, BRIX1, BTF3, BTF3L4, BTG1, BTG3, BUD23, BUD31, BYSL, BZW1, BZW2, C11orf96, C1QBP, C1orf52, C8orf33, CAMTA1, CCDC47, CCDC59, CCL2, CCT2, CCT3, CCT4, CCT5, CCT6A, CCT7, CCT8, CD44, CD55, CD59, CD63, CDC42SE1, CDKN1A, CDV3, CEBPB, CEBPG, CEBPZ, CFLAR, CHCHD2, CHD1, CHIC2, CHMP1B, CHMP4B, CLEC2B, CLMP, CLTB, CMSS1, CNBP, CNOT2, COA4, COPS3, COPS8, COPS9, COQ10B, COTL1, CPSF6, CRABP2, CREB3, CREB5, CREM, CSNK1A1, CSNK1D, CSNK2A1, CTNNAL1, CTSL, CXCL1, CXCL2, CXCL3, CXCL8, CYC1, CYCS, CYLD, CYP1B1, DAP3, DCAF13, DCP1A, DCTPP1, DCUN1D5, DDX10, DDX18, DDX21, DDX24, DDX27, DDX39A, DDX3X, DDX46, DDX5, DENR, DHX15, DHX36, DHX9, DIMT1, DKC1, DNAJA1, DNAJA2, DNAJB6, DNAJB9, DNAJC2, DNAJC8, DNTTIP2, DPH3, DPM1, DRAM1, DRAP1, EBNA1BP2, EDNRB, EEF1B2, EFHD2, EFNB2, EGFR, EIF1, EIF1AX, EIF1B, EIF2S1, EIF2S2, EIF3A, EIF3B, EIF3D, EIF3I, EIF3J, EIF3M, EIF4A1, EIF4A3, EIF4E, EIF4G1, EIF4G2, EIF4H, EIF5, EIF5A, EIF5B, EIF6, ELAVL1, ELK3, ELL2, ELOB, ELOC, ELOVL5, EMC6, EMP1, EMP3, ENO1, ENY2, ERCC1, ERH, ERRFI1, ESF1, ETF1, ETS1, ETS2, EXOSC4, EXT1, FAM133B, FAM180A, FAT1, FAU, FBL, FGF7, FGFR1, FIP1L1, FKBP1A, FKBP4, FNDC3A, FOSL1, FOXO3, FRMD4A, FST, FTH1, FTL, FUNDC2, FUS, G3BP1, GABPB1, GADD45A, GAL, GAR1, GART, GCLM, GEM, GFPT2, GLA, GLRX3, GLS, GNG5, GNL1, GNL2, GNL3, GPATCH4, GPBP1, GPRC5A, GRPEL1, GRWD1, GSPT1, GSTO1, GTF2B, GTPBP4, H2AZ1, H3-3B, HAPSTR1, HDAC2, HGF, HINT1, HIVEP2, HLA-E, HMGA1, HMOX1, HNRNPA0, HNRNPA2B1, HNRNPA3, HNRNPAB, HNRNPC, HNRNPD, HNRNPDL, HNRNPF, HNRNPH1, HNRNPH3, HNRNPK, HNRNPM, HNRNPR, HNRNPU, HSP90AA1, HSP90AB1, HSPA4, HSPA5, HSPA9, HSPD1, HSPE1, HSPH1, IARS1, ICAM1, IDH3A, IER3, IFNGR1, IFRD2, IFT57, IL1R1, IL33R, IL6, ILF2, IMP3, IMP4, INHBA, INPP1, INSIG1, IPO5, IPO7, ITGA5, ITM2A, ITPRIP, IVNS1ABP, IWS1, JAK1, JMJD1C, KDM6B, KDM7A, KDSR, KLF6, KLHL21, KPNA2, KPNA4, KPNB1, KRR1, KTN1, LAMTOR5, LARP1, LARP6, LHFPL2, LIF, LIMS1, LLPH, LMCD1, LRRC41, LRRC59, LRRFIP1, LSM7, LTV1, LUC7L, LYAR, MAFF, MAFG, MAGOH, MAP1B, MAP1LC3B, MAP2K3, MAP3K20, MAP4K4, MAP4K5, MAPK6, MAPKAPK2, MAPRE1, MAT2A, MCL1, MED10, MED28, MEDAG, METAP2, MFSD2A, MMADHC, MMP10, MMP12, MMP3, MOB1A, MORF4L2, MPHOSPH10, MPZL1, MRFAP1, MRPL12, MRPL14, MRPL20, MRPL3, MRPL32, MRPL36, MRPL47, MRPL50, MRPS12, MRTO4, MT1A, MT2A, MTHFD2, MYC, NAA15, NAA20, NAA50, NACA, NAMPT, NANS, NAP1L1, NASP, NCBP2, NDUFA6, NDUFAF2, NDUFAF4, NDUFAF8, NFE2L2, NFKB1, NFKBIA, NFKBIB, NGDN, NHP2, NIFK, NINJ1, NIP7, NME1, NOB1, NOC2L, NOC3L, NOLC1, NOP16, NOP53, NOP56, NOP58, NOTCH2, NPM1, NRIP1, NSRP1, NT5C3A, NTMT1, NUCLEOLIN, NUDC, NXT1, OAF, ODC1, OGT, OSER1, OTUD4, PA2G4, PABPC1, PABPC4, PAK1IP1, PAK2, PANX1, PAPPA, PCBP1, PDCD5, PDE4B, PDLIM4, PDPN, PEA15, PFDN2, PFKFB3, PFKP, PFN1, PGAM1, PGM3, PHC2, PHF5A, PHLDA1, PHLDA2, PIM3, PITPNB, PKM, PLAUR, PLEKHO1, PLIN2, PLK3, PLPP3, PNO1, PNPLA8, PNRC1, PNRC2, POLE3, POLR1C, POLR2F, POLR2H, POMP, PPA1, PPAN, PPIA, PPIF, PPM1G, PPP1R15A, PPP2CA, PPP2CB, PPP2R2A, PRDM1, PRDM2, PRDX1, PRELID1, PRKAR1A, PRMT1, PRP4K, PRPF38A, PRPF38B, PRPF40A, PRRC2C, PRRX1, PRXL2C, PSMA1, PSMA2, PSMA3, PSMA5, PSMA7, PSMB1, PSMB2, PSMB5, PSMB7, PSMC1, PSMC4, PSMC6, PSMD1, PSMD11, PSMD12, PSMD14, PSMD2, PSMD3, PSMD6, PSMD7, PSMD8, PSME2, PSMG1, PTGS2, PTMA, PTP4A1, PTPN1, PTPN2, PTRH2, PTX3, PUF60, PUM3, RAB10, RAB18, RAB21, RAB7A, RABGGTB, RACK1, RAD23A, RAN, RANBP1, RANBP2, RAP1B, RBM17, RBM25, RBM39, RBM8A, RBMS1, RCAN1, REEP5, REL, RELB, RFK, RHEB, RIOK1, RIPK2, RND3, RNF149, RNMT, RNPS1, RPF1, RPF2, RPIA, RPL13A, RPL14, RPL15, RPL18, RPL21, RPL23, RPL24, RPL26, RPL27, RPL27A, RPL35, RPL35A, RPL36AL, RPL37, RPL37A, RPL38, RPL39, RPL4, RPL5, RPL6, RPL7, RPL7L1, RPL8, RPL9, RPLP2, RPS11, RPS13, RPS15, RPS15A, RPS17, RPS18, RPS19, RPS2, RPS20, RPS23, RPS26, RPS27, RPS27A, RPS28, RPS29, RPS5, RPS7, RPS8, RPSA, RRP1, RRP15, RRP7A, RRP9, RRS1, RSL1D1, RSL24D1, RSPO3, RSRC2, RTN4, RTRAF, RYBP, S100A11, S100A16, SAP18, SAP30BP, SAR1A, SAT1, SBDS, SDCBP, SEC61B, SEC61G, SELENOF, SELENOK, SELENOM, SELENOS, SELENOT, SEM1, SERBP1, SERP1, SERPINE1, SERPINE2, SET, SF1, SF3B6, SFPQ, SLBP, SLC16A1, SLC1A5, SLC25A33, SLC25A5, SLC39A14, SLC3A2, SLC43A3, SLC4A7, SLIRP, SMIM3, SMS, SNAI2, SNRNP40, SNRPA1, SNRPB, SNRPB2, SNRPD1, SNRPE, SNRPF, SNRPG, SNU13, SNW1, SNX9, SOD2, SON, SOX4, SPAG9, SPART, SPHK1, SPRY2, SPSB1, SQSTM1, SRFBP1, SRGAP1, SRM, SRP14, SRP19, SRP72, SRPRB, SRPX, SRRM1, SRRM2, SRSF1, SRSF10, SRSF11, SRSF2, SRSF3, SRSF4, SRSF6, SRSF7, SRSF9, SS18L2, SSB, ST3GAL1, STARD7, STIP1, STK17A, STOML2, STRAP, STX4, SUB1, SURF4, SYNCRIP, SYPL1, TAC1, TAF1D, TAF7, TAF9, TARDBP, TARS1, TASOR2, TBC1D15, TBCA, TBX3, TCEAL9, TCERG1, TCP1, TEX30, TFAM, TFPI, TFPI2, TGIF1, THAP2, TIMM10, TIMM17A, TIMP1, TKT, TLE4, TMBIM6, TMED5, TMEM165, TMEM38B, TMEM70, TNFAIP3, TNFAIP6, TNFRSF12A, TOMM22, TOMM40, TOMM5, TOP1, TP53RK, TPBG, TRIB1, TRIM44, TRIM47, TRIR, TRMT10C, TSR1, TSSC4, TUBA1B, TUBA1C, TUBB2A, TUBB4B, TUBB6, TWIST2, TXLNG, TXN, TXNL1, TXNRD1, TYMP, U2AF2, UAP1, UBA2, UBAP1, UBE2A, UBE2B, UBE2D1, UBE2D3, UBE2G2, UBE2K, UBE2L3, UBE2N, UBE2S, UBE2Z, UBE3A, UBQLN1, UCK2, UFD1, UFM1, UGCG, UGDH, UPP1, UQCRFS1, USP14, UTP11, UTP18, UTP3, UTP4, UTP6, VAPA, VASN, VBP1, VCP, VDAC1, VEGFA, VMP1, WAC, WBP11, WDR43, WDR45B, WDR46, WDR74, WIPI1, WTAP, WWTR1, XBP1, XRCC5, XRCC6, XRN2, YBX1, YBX3, YES1, YME1L1, YTHDF2, YWHAB, YWHAE, YWHAG, YWHAQ, ZC3H12A, ZC3H15, ZDHHC9, ZFAND5, ZFAND6, ZNF207, ZNF593, ZPR1
